Paper: PMC11364559
Source: Rummagene, which extracts columns of genes from supplementary tables. Genes are given as human symbols even where the study used another organism, and not in the table's order.

Column: 41467_2024_51947_MOESM4_ESM.xlsx-Supplementary_Data_5-Unnamed_1
Genes (7): UGT1A8 UGT1A4 UGT1A1 UGT1A7 UGT1A6 UGT1A10 UGT1A9
